Paper: PMC10815651
Gene lists read by software from the paper's tables and supplementary files (Rummagene). Names were converted to human gene symbols, whatever the organism studied; row order is not kept.

Column: ijms-25-00901.nxml-Table_7-Gene
Genes (12): ACTA2, EFEMP2, ELN, EMILIN1, FBN1, FLNA, LOX, MYH11, MYLK, PRKG1, TES, THSD4
